Paper: PMC9226094
Source: Rummagene, which extracts columns of genes from supplementary tables. Genes are given as human symbols even where the study used another organism, and not in the table's order.

Column: 12282_2022_1344_MOESM3_ESM.xlsx-Sheet1-Unnamed_0
Caption: Supplementary file3 List of differentially expressed genes between the high- and low-immune infiltration groups (XLSX 50 KB)
Genes (427): ABI3, ACAP1, ACKR1, ACSL5, ADA2, ADAMDEC1, AFF3, AGR2, AGR3, AIF1, AIM2, AKNA, ALOX5AP, AOAH, APBB1IP, APOBEC3C, APOBEC3G, APOC1, APOE, APOL1, APOL3, APOL6, ARHGAP25, ARHGAP30, ARHGAP9, B2M, BATF2, BCL2A1, BIN2, BIRC3, BMPR1B, BTK, C16orf54, C1QA, C1QB, C1QC, C1R, C1S, C1orf162, C2, C3, C3AR1, CA12, CACNG4, CALHM6, CARD11, CARD16, CASP1, CCDC69, CCL13, CCL18, CCL19, CCL2, CCL21, CCL3, CCL4, CCL4L1, CCL5, CCL8, CCR1, CCR2, CCR4, CCR5, CCR7, CD14, CD163, CD19, CD1C, CD2, CD247, CD27, CD28, CD37, CD38, CD3D, CD3E, CD3G, CD4, CD40, CD40LG, CD48, CD5, CD52, CD53, CD6, CD69, CD7, CD72, CD74, CD79A, CD79B, CD83, CD84, CD86, CD8A, CD8B, CD96, CELF2, CHI3L1, CHIT1, CIITA, CLEC10A, CLEC4A, CLEC4E, CLEC7A, CLIC2, CLSTN2, CMKLR1, CORO1A, COTL1, CPB1, CPVL, CR2, CSF1R, CSF2RA, CSF2RB, CST7, CTLA4, CTSC, CTSS, CTSW, CXCL10, CXCL11, CXCL13, CXCL9, CXCR3, CXCR4, CXCR6, CYBA, CYBB, CYTH4, CYTIP, DERL3, DNAJC12, DNALI1, DOCK2, DOK2, DPT, DUSP2, EBI3, EEF1A2, ELOVL2, EMP3, EOMES, EPSTI1, ESR1, ETS1, ETV7, EVI2A, EVI2B, FAM78A, FCER1G, FCGR3A, FCMR, FCRLA, FDCSP, FERMT3, FGL2, FGR, FMNL1, FOLR2, FOXA1, FOXP3, FPR3, FYB1, G0S2, GATA3, GBP1, GBP2, GBP4, GBP5, GFRA1, GIMAP4, GIMAP6, GIMAP7, GLIPR2, GMFG, GNLY, GPR171, GPR174, GPR183, GPSM3, GZMA, GZMB, GZMH, GZMK, GZMM, HAPLN3, HAVCR2, HCK, HCLS1, HCST, HK3, HLA-A, HLA-B, HLA-DMA, HLA-DMB, HLA-DOA, HLA-DOB, HLA-DPA1, HLA-DPB1, HLA-DQA1, HLA-DQA2, HLA-DQB1, HLA-DQB2, HLA-DRA, HLA-DRB1, HLA-DRB5, HLA-E, HLA-F, HSD11B1, ICAM1, ICAM3, ICOS, IDO1, IFI16, IFI44, IFIT3, IGF1R, IGLL5, IGSF6, IKZF1, IKZF3, IL10RA, IL12RB1, IL15RA, IL16, IL18, IL18BP, IL21R, IL2RA, IL2RB, IL2RG, IL32, IL4I1, IL7R, INPP5D, IRF1, IRF4, IRF8, ITGAL, ITGAX, ITGB2, ITK, ITM2A, ITM2C, JAK3, JAML, JCHAIN, KCNAB2, KCNJ3, KLHDC7B, KLRB1, LAG3, LAIR1, LAMP3, LAPTM5, LAX1, LBP, LCK, LCP1, LCP2, LGALS2, LGALS9, LILRB1, LILRB2, LILRB4, LIMD2, LPXN, LSP1, LST1, LTA, LTB, LTF, LY96, LYN, LYZ, MAP4K1, MAPT, MARCO, MFNG, MLPH, MMP7, MMP9, MNDA, MPEG1, MRC1, MS4A1, MS4A4A, MS4A6A, MYB, MYO1F, MYO1G, MZB1, NAT1, NCF2, NCF4, NCKAP1L, NKAIN1, NKG7, NLRC5, NPNT, NPY1R, P2RY10, P2RY8, PARVG, PDCD1, PDCD1LG2, PI3, PIK3AP1, PIK3CD, PIM2, PLA2G2A, PLA2G2D, PLA2G7, PLEK, PLTP, POU2AF1, PPP1R16B, PRF1, PRKCB, PSMB9, PSTPIP1, PTAFR, PTGDS, PTPN7, PTPRC, PYHIN1, RAC2, RARRES1, RASAL3, RASSF4, RASSF5, RCSD1, RGS1, RIMS4, RIPOR2, RNASE6, RUNX3, S100A4, S100A7, S100A8, S100A9, S1PR4, SAA1, SAMD9L, SAMHD1, SAMSN1, SASH3, SCUBE2, SEL1L3, SELL, SELPLG, SERPINA11, SERPINB9, SERPING1, SH2D1A, SH2D2A, SIGLEC1, SIGLEC10, SIRPG, SIT1, SLA, SLA2, SLAMF1, SLAMF6, SLAMF7, SLAMF8, SLC15A3, SLC39A6, SLC7A2, SLC7A7, SLCO2B1, SLITRK6, SLPI, SNX20, SOCS1, SP140, SPDEF, SPI1, SPIB, SPN, SPOCK2, SRGN, STAT1, STC2, TAGAP, TAP1, TAP2, TASL, TBC1D10C, TBC1D9, TCL1A, TFF1, TFF3, THEMIS2, THSD4, TIGIT, TIPE2, TMC8, TMEM176A, TMEM176B, TNFAIP3, TNFRSF17, TNFRSF1B, TNFSF13B, TRAF1, TRAF3IP3, TRAT1, TRIM22, TRPV2, TYMP, TYROBP, UBASH3A, UBD, VAMP5, VAV1, VCAM1, VPREB3, VSIG4, VSIR, WARS1, WAS, WIPF1, XCL2, ZAP70, ZNF683

Column: 12282_2022_1344_MOESM4_ESM.xls-Sheet1-Gene
Caption: Supplementary file4 Venn analysis of screening for genes associated with both immune infiltration and PD-1 expression (XLS 41 KB)
Genes (395): ACAP1, ACSL5, ADA2, ADAMDEC1, AFF3, AGR2, AGR3, AIF1, AIM2, AKNA, ALOX5AP, AOAH, APBB1IP, APOBEC3C, APOBEC3G, APOC1, APOE, APOL1, APOL3, APOL6, ARHGAP25, ARHGAP30, ARHGAP9, B2M, BCL2A1, BIN2, BIRC3, BMPR1B, BTK, C16orf54, C1QA, C1QB, C1QC, C1orf162, C2, C3, C3AR1, CA12, CACNG4, CALHM6, CARD11, CARD16, CASP1, CCDC69, CCL13, CCL18, CCL19, CCL2, CCL21, CCL3, CCL4, CCL5, CCR1, CCR2, CCR4, CCR5, CCR7, CD14, CD163, CD19, CD1C, CD2, CD247, CD27, CD28, CD37, CD38, CD3D, CD3E, CD3G, CD4, CD40, CD40LG, CD48, CD5, CD52, CD53, CD6, CD69, CD7, CD72, CD74, CD79A, CD79B, CD83, CD84, CD86, CD8A, CD8B, CD96, CELF2, CHIT1, CIITA, CLEC10A, CLEC4A, CLEC4E, CLEC7A, CLIC2, CLSTN2, CMKLR1, CORO1A, COTL1, CPB1, CPVL, CR2, CSF1R, CSF2RA, CSF2RB, CST7, CTLA4, CTSC, CTSS, CTSW, CXCL10, CXCL11, CXCL13, CXCL9, CXCR3, CXCR4, CXCR6, CYBB, CYTH4, CYTIP, DERL3, DNAJC12, DNALI1, DOCK2, DOK2, DUSP2, EBI3, ELOVL2, EMP3, EOMES, ESR1, ETS1, EVI2A, EVI2B, FAM78A, FCER1G, FCGR3A, FCMR, FCRLA, FDCSP, FERMT3, FGL2, FGR, FMNL1, FOLR2, FOXA1, FOXP3, FPR3, FYB1, GATA3, GBP1, GBP2, GBP4, GBP5, GFRA1, GIMAP4, GIMAP6, GIMAP7, GMFG, GNLY, GPR171, GPR174, GPR183, GPSM3, GZMA, GZMB, GZMH, GZMK, GZMM, HAVCR2, HCK, HCLS1, HCST, HK3, HLA-A, HLA-B, HLA-DMA, HLA-DMB, HLA-DOA, HLA-DOB, HLA-DPA1, HLA-DPB1, HLA-DQA1, HLA-DQA2, HLA-DQB1, HLA-DQB2, HLA-DRA, HLA-DRB1, HLA-DRB5, HLA-E, HLA-F, HSD11B1, ICAM1, ICOS, IDO1, IFI16, IGF1R, IGLL5, IGSF6, IKZF1, IKZF3, IL10RA, IL12RB1, IL15RA, IL16, IL18, IL18BP, IL21R, IL2RA, IL2RB, IL2RG, IL32, IL4I1, IL7R, INPP5D, IRF1, IRF4, IRF8, ITGAL, ITGAX, ITGB2, ITK, ITM2C, JAK3, JAML, JCHAIN, KCNJ3, KLHDC7B, KLRB1, LAG3, LAIR1, LAMP3, LAPTM5, LAX1, LBP, LCK, LCP1, LCP2, LGALS2, LGALS9, LILRB1, LILRB2, LILRB4, LIMD2, LPXN, LSP1, LST1, LTA, LTB, LTF, LY96, LYN, LYZ, MAP4K1, MAPT, MARCO, MFNG, MLPH, MMP9, MNDA, MPEG1, MRC1, MS4A1, MS4A4A, MS4A6A, MYB, MYO1F, MYO1G, MZB1, NAT1, NCF2, NCF4, NCKAP1L, NKAIN1, NKG7, NLRC5, NPNT, NPY1R, P2RY10, P2RY8, PARVG, PDCD1, PDCD1LG2, PIK3AP1, PIK3CD, PIM2, PLA2G2A, PLA2G2D, PLA2G7, PLEK, PLTP, POU2AF1, PPP1R16B, PRF1, PRKCB, PSMB9, PSTPIP1, PTAFR, PTGDS, PTPN7, PTPRC, PYHIN1, RAC2, RASAL3, RASSF4, RASSF5, RCSD1, RGS1, RIMS4, RIPOR2, RNASE6, RUNX3, S100A4, S100A7, S100A8, S100A9, S1PR4, SAMHD1, SAMSN1, SASH3, SCUBE2, SEL1L3, SELL, SELPLG, SERPINA11, SERPINB9, SH2D1A, SH2D2A, SIGLEC1, SIGLEC10, SIRPG, SIT1, SLA, SLA2, SLAMF1, SLAMF6, SLAMF7, SLAMF8, SLC15A3, SLC39A6, SLC7A2, SLC7A7, SLCO2B1, SLITRK6, SNX20, SOCS1, SP140, SPDEF, SPI1, SPIB, SPN, SPOCK2, SRGN, STC2, TAGAP, TASL, TBC1D10C, TBC1D9, TCL1A, TFF1, TFF3, THEMIS2, THSD4, TIGIT, TIPE2, TMC8, TMEM176A, TMEM176B, TNFAIP3, TNFRSF17, TNFRSF1B, TNFSF13B, TRAF1, TRAF3IP3, TRAT1, TRPV2, TYMP, TYROBP, UBASH3A, UBD, VAMP5, VAV1, VCAM1, VPREB3, VSIG4, VSIR, WARS1, WAS, WIPF1, XCL2, ZAP70, ZNF683

Column: 12282_2022_1344_MOESM2_ESM.xls-Sheet1-Unnamed_0
Caption: Supplementary file2 List of differentially expressed genes between the high- and low-PD-1 expression groups (XLS 376 KB)
Genes (2367): A2M, A2ML1, A4GALT, ABAT, ABCA3, ABCA8, ABCB1, ABCC11, ABCC8, ABCD1, ABCD3, ABHD17C, ABHD2, ABI3, ABI3BP, ABLIM3, ABRACL, ACACA, ACADSB, ACAP1, ACER2, ACKR1, ACOT4, ACOT9, ACOX2, ACP5, ACSL1, ACSL4, ACSL5, ACTB, ACVRL1, ACY3, ADA, ADA2, ADAM19, ADAM28, ADAM33, ADAM8, ADAMDEC1, ADAMTS1, ADAMTS4, ADAMTS9, ADAMTSL4, ADAP2, ADCY1, ADCY4, ADCY7, ADD3, ADGRA2, ADGRB2, ADGRE2, ADGRG5, ADGRG6, ADGRL4, ADH1B, ADIPOQ, ADISSP, ADM5, ADPRH, ADRB2, ADRM1, ADTRP, AFF3, AFF4, AGAP2, AGER, AGR2, AGR3, AGTR1, AIF1, AIF1L, AIM2, AKNA, AKR1B1, AKR7A3, ALCAM, ALDH16A1, ALDH1A1, ALDH1A3, ALDH2, ALDH6A1, ALOX5, ALOX5AP, ALPL, ALYREF, AMFR, ANGPTL4, ANK2, ANKRD22, ANKRD30A, ANKRD44, ANKRD50, ANKRD65, ANP32E, ANTXR2, ANXA1, ANXA2R, ANXA3, ANXA9, AOAH, AOC3, AOX1, AP1AR, AP5Z1, APBA2, APBB1IP, APBB2, APH1B, APLN, APLNR, APOBEC3A, APOBEC3B, APOBEC3C, APOBEC3D, APOBEC3F, APOBEC3G, APOBEC3H, APOBR, APOC1, APOD, APOE, APOL1, APOL2, APOL3, APOL4, APOL6, AQP1, AQP7, AQP9, AR, ARAP1, ARAP2, ARFGEF3, ARHGAP15, ARHGAP23, ARHGAP25, ARHGAP26, ARHGAP27, ARHGAP30, ARHGAP31, ARHGAP32, ARHGAP35, ARHGAP4, ARHGAP40, ARHGAP45, ARHGAP9, ARHGDIB, ARHGEF1, ARHGEF15, ARID5A, ARL3, ARL4C, ARL9, ARNT2, ARPC1B, ARRB2, ARRDC2, ARSD, ARSG, ART3, ASB13, ASB2, ASCL1, ASCL2, ASRGL1, ASS1, ASTN2, ATAD3A, ATAD3B, ATF3, ATF5, ATOSA, ATP11C, ATP8B1, AURKB, AXL, AZGP1, B2M, B3GNT3, B3GNT5, B3GNT7, B4GALT5, BACE2, BAG1, BAG4, BAK1, BANK1, BATF, BATF2, BATF3, BAX, BBOF1, BBOX1, BCAM, BCAS1, BCL11A, BCL11B, BCL2, BCL2A1, BCL2L12, BCL2L14, BEX1, BHLHE22, BHLHE41, BHMT2, BICC1, BIN1, BIN2, BIRC3, BLK, BMAL2, BMP6, BMPR1B, BOC, BPIFB1, BPIFB2, BRINP2, BST2, BTG1, BTG3, BTK, BTLA, BTN2A1, BTN2A2, BTN3A1, BTN3A2, BTN3A3, BTNL9, BTRC, BZW1, C11orf21, C11orf96, C16orf54, C17orf58, C19orf12, C19orf33, C19orf38, C1QA, C1QB, C1QC, C1QTNF1, C1QTNF3, C1R, C1S, C1orf162, C1orf21, C1orf54, C2, C2CD4B, C3, C3AR1, C5AR1, C5AR2, C6orf141, C7, C9orf152, CA12, CACNA1D, CACNA2D2, CACNG4, CADM3, CALB2, CALHM6, CALML5, CAMK1D, CAMK2D, CAPG, CAPN13, CAPN6, CAPN8, CAPN9, CARD11, CARD16, CARD6, CARD9, CARMIL2, CARTPT, CASD1, CASP1, CASP10, CASP4, CASS4, CAV1, CAVIN1, CAVIN2, CAVIN3, CBR1, CBR3, CBR4, CBX2, CCDC102A, CCDC107, CCDC125, CCDC170, CCDC28B, CCDC3, CCDC69, CCDC71L, CCDC8, CCDC80, CCDC82, CCDC85B, CCDC88A, CCDC88B, CCL11, CCL13, CCL14, CCL17, CCL18, CCL19, CCL2, CCL20, CCL21, CCL22, CCL23, CCL3, CCL3L3, CCL4, CCL4L1, CCL5, CCL7, CCL8, CCM2, CCN1, CCN2, CCND1, CCND2, CCNE1, CCR1, CCR2, CCR4, CCR5, CCR7, CCR8, CCRL2, CD101, CD14, CD163, CD163L1, CD180, CD19, CD1B, CD1C, CD1D, CD1E, CD2, CD200, CD200R1, CD207, CD209, CD22, CD226, CD244, CD247, CD248, CD27, CD274, CD28, CD300A, CD300C, CD300E, CD300LF, CD300LG, CD33, CD36, CD37, CD38, CD3D, CD3E, CD3G, CD4, CD40, CD40LG, CD46, CD48, CD5, CD52, CD53, CD58, CD6, CD69, CD7, CD70, CD72, CD74, CD79A, CD79B, CD82, CD83, CD84, CD86, CD8A, CD8B, CD96, CDC20, CDC25B, CDC42EP1, CDC42EP5, CDC42SE2, CDC50B, CDCA7, CDH1, CDH3, CDH5, CDK6, CDKN1C, CDKN2A, CDKN2C, CDKN2D, CDO1, CDON, CDS1, CDT1, CDYL2, CEACAM21, CEACAM5, CEACAM6, CEBPA, CEBPB, CEBPD, CELF2, CELSR1, CELSR2, CENPA, CENPW, CERKL, CERS2, CERS4, CERS6, CETP, CFD, CFH, CFI, CFLAR, CFP, CGA, CGAS, CGN, CH25H, CHAD, CHDH, CHGB, CHI3L1, CHI3L2, CHIT1, CHRDL1, CHST11, CHST2, CHST3, CHST7, CHST8, CIB2, CIDEA, CIDEC, CIITA, CILP, CIMAP1B, CIMAP3, CITED4, CLASRP, CLCN3, CLCN4, CLDN11, CLDN12, CLDN15, CLDN23, CLDN5, CLEC10A, CLEC12A, CLEC14A, CLEC17A, CLEC1A, CLEC2B, CLEC2D, CLEC3A, CLEC4A, CLEC4E, CLEC7A, CLGN, CLIC2, CLIC3, CLIC5, CLIC6, CLIP4, CLMP, CLSTN2, CLSTN3, CMA1, CMBL, CMKLR1, CMPK2, CMTM3, CMTM4, CMTM7, CNN2, CNTFR, COL10A1, COL11A1, COL14A1, COL15A1, COL16A1, COL17A1, COL18A1, COL27A1, COL4A4, COL6A1, COL6A2, COL9A3, CORO1A, COTL1, COX6C, COXFA4L3, CP, CPA4, CPB1, CPD, CPE, CPEB2, CPM, CPNE2, CPNE3, CPNE5, CPNE8, CPVL, CPXM1, CPXM2, CR2, CRABP1, CREB3L4, CRISPLD2, CRTAM, CRYAB, CSF1, CSF1R, CSF2RA, CSF2RB, CSF3R, CSGALNACT1, CSK, CSNK1G2, CSNK1G3, CSRNP1, CSRP2, CST5, CST7, CST9, CSTA, CSTB, CT83, CTHRC1, CTLA4, CTNND2, CTSB, CTSC, CTSD, CTSG, CTSH, CTSK, CTSL, CTSS, CTSW, CTSZ, CX3CL1, CXCL1, CXCL10, CXCL11, CXCL12, CXCL13, CXCL14, CXCL16, CXCL17, CXCL2, CXCL9, CXCR3, CXCR4, CXCR6, CXXC5, CXorf65, CYB5D2, CYBA, CYBB, CYBRD1, CYGB, CYLD, CYP1B1, CYP27A1, CYP2A6, CYP4B1, CYP4X1, CYP7B1, CYRIA, CYTH1, CYTH4, CYTIP, CYYR1, DAB2, DACH1, DAPK1, DAPP1, DCAF15, DCLK1, DCN, DCPH1, DCTN4, DDAH1, DDIT4, DDX39A, DDX60, DEF6, DEFB1, DEGS2, DENND1B, DENND1C, DENND3, DEPP1, DERL3, DES, DGAT2, DGKA, DGKZ, DHCR24, DHRS2, DHRS3, DHX40, DHX58, DIO1, DIO2, DIPK2B, DKK1, DNAJA4, DNAJC12, DNAL1, DNALI1, DNASE1L3, DNPH1, DOC2B, DOCK10, DOCK11, DOCK2, DOCK8, DOK2, DOK3, DPEP1, DPEP2, DPP4, DPT, DPYD, DPYSL2, DPYSL3, DRAM1, DSC2, DSC3, DSG3, DSTN, DTD1, DTX1, DTX2, DUSP1, DUSP2, DUSP22, DUSP4, DYNLRB2, DYNLT3, DYSF, E2F4, EAF2, EBI3, ECEL1, ECM1, ECRG4, ECSCR, EDEM3, EDIL3, EDN1, EEF1A2, EFEMP1, EFHD2, EFNA5, EFNB1, EGFL6, EGFL7, EGFR, EGR1, EGR2, EGR3, EHBP1L1, EHD1, EIF3H, ELAPOR1, ELF4, ELF5, ELMO1, ELMOD2, ELN, ELOVL2, ELOVL5, ELP2, EMB, EMCN, EMILIN1, EMILIN2, EML3, EML4, EMP3, EN1, ENG, ENO2, ENPP1, ENPP2, ENPP5, ENTPD5, EOMES, EPAS1, EPB41L2, EPB41L5, EPHA2, EPHB2, EPHB6, EPSTI1, ERAP2, ERBB3, ERBB4, ERI2, ERLIN2, ERMP1, ESM1, ESR1, ESRRA, ETS1, ETS2, ETV7, EVA1C, EVI2A, EVI2B, F10, F2R, F2RL2, F5, FAAH, FABP4, FABP5, FABP7, FADS3, FAM107A, FAM110B, FAM110C, FAM110D, FAM167B, FAM171A1, FAM174A, FAM174B, FAM20A, FAM20C, FAM234B, FAM43A, FAM78A, FAM89A, FAS, FASLG, FASN, FBLN1, FBLN2, FBLN5, FBP1, FBXL16, FBXO36, FBXO6, FBXW5, FCER1A, FCER1G, FCER2, FCGR1A, FCGR2A, FCGR2B, FCGR3A, FCHO1, FCMR, FCN1, FCRL1, FCRL2, FCRL3, FCRL5, FCRL6, FCRLA, FCRLB, FDCSP, FERMT3, FES, FGD2, FGF10, FGF7, FGFBP1, FGFR4, FGL2, FGR, FHL1, FHL3, FKBP11, FKBP4, FKBP5, FLI1, FLNA, FLNB, FLT3LG, FLVCR2, FMNL1, FMNL2, FMNL3, FMO1, FMO2, FMO3, FMO5, FNBP1, FNIP1, FOLR1, FOLR2, FOS, FOSB, FOSL1, FOXA1, FOXC1, FOXM1, FOXN2, FOXO1, FOXP3, FPR1, FPR3, FRK, FRS2, FSCN1, FSIP1, FSTL1, FTL, FUOM, FUT4, FUT7, FUT8, FXYD3, FXYD5, FXYD6, FYB1, FYN, G0S2, GAB3, GABRE, GABRP, GADD45B, GAL, GAL3ST4, GALM, GALNT12, GALNT5, GALNT7, GALT, GAMT, GAPT, GAS1, GAS6, GAS7, GASK1B, GATA3, GATA6, GBGT1, GBP1, GBP2, GBP3, GBP4, GBP5, GDAP1, GDF10, GDF15, GDPD5, GEM, GFI1, GFPT2, GFRA1, GGT5, GIMAP1, GIMAP2, GIMAP4, GIMAP5, GIMAP6, GIMAP7, GIMAP8, GJA1, GJA4, GJB3, GLCE, GLI3, GLIPR1, GLIPR2, GLRB, GLUD1, GLUL, GLYATL2, GM2A, GMFG, GMIP, GNA15, GNG11, GNG2, GNG8, GNGT2, GNLY, GOLGA8A, GOLPH3L, GP1BA, GPD1, GPD1L, GPD2, GPIHBP1, GPNMB, GPR132, GPR160, GPR171, GPR174, GPR18, GPR183, GPR34, GPR65, GPR84, GPRC5A, GPRC5B, GPSM3, GPX1, GPX3, GPX7, GRAMD2A, GRAP2, GREB1, GRHL2, GRIA2, GRIK3, GRK2, GRK5, GRK6, GRN, GRP, GSDMC, GSDMD, GSN, GSTCD, GSTM3, GSTO2, GSTP1, GUCY1A1, GYPC, GZMA, GZMB, GZMH, GZMK, GZMM, H2AC6, H2AX, H2BC21, H2BC5, H4C8, HAAO, HACD3, HAPLN3, HAVCR2, HBEGF, HCAR1, HCAR2, HCK, HCLS1, HCST, HEBP1, HELZ2, HENMT1, HERC5, HERC6, HES4, HHAT, HIC1, HID1, HIF1A, HIGD1A, HK3, HLA-A, HLA-B, HLA-C, HLA-DMA, HLA-DMB, HLA-DOA, HLA-DOB, HLA-DPA1, HLA-DPB1, HLA-DQA1, HLA-DQA2, HLA-DQB1, HLA-DQB2, HLA-DRA, HLA-DRB1, HLA-DRB5, HLA-E, HLA-F, HLA-G, HLX, HMGA1, HMGN3, HMOX1, HOMER3, HOOK1, HORMAD1, HOXD9, HPDL, HPN, HPSE, HR, HRCT1, HS3ST3B1, HSD11B1, HSD17B11, HSPA12B, HSPA1A, HSPA2, HSPB6, HSPB8, HTRA3, HTRA4, HVCN1, IBSP, ICAM1, ICAM2, ICAM3, ICOS, ID1, ID3, ID4, IDO1, IER2, IFFO1, IFI16, IFI27, IFI27L2, IFI30, IFI35, IFI44, IFI44L, IFI6, IFIH1, IFIT1, IFIT2, IFIT3, IFITM1, IFITM10, IFITM3, IFNAR2, IFNG, IFNGR1, IFT70A, IGF1R, IGF2BP2, IGFBP2, IGFBP3, IGFBP6, IGFBP7, IGFLR1, IGLL5, IGSF6, IKBKE, IKZF1, IKZF3, IL10, IL10RA, IL11RA, IL12RB1, IL12RB2, IL15, IL15RA, IL16, IL18, IL18BP, IL18R1, IL18RAP, IL1B, IL1R1, IL1R2, IL1RN, IL21R, IL23A, IL24, IL27RA, IL2RA, IL2RB, IL2RG, IL32, IL33, IL34, IL3RA, IL4I1, IL4R, IL6, IL6R, IL6ST, IL7R, IMPA2, INAVA, INMT, INPP4B, INPP5D, INPP5J, INSYN2A, INTS6L, IPCEF1, IRAG2, IRAK1, IRAK2, IRF1, IRF3, IRF4, IRF5, IRF6, IRF7, IRF8, IRF9, IRS1, IRX1, IRX5, ISG15, ISG20, ISLR, ISM1, ITGA4, ITGA7, ITGAE, ITGAL, ITGAM, ITGAX, ITGB2, ITGB7, ITIH5, ITIH6, ITK, ITM2A, ITM2C, ITPRID2, ITPRIP, ITPRIPL1, JAK2, JAK3, JAKMIP1, JAM2, JAML, JCHAIN, JSRP1, JUN, JUNB, KANK3, KAT6B, KBTBD8, KCNA3, KCNAB2, KCND3, KCNE4, KCNIP2, KCNJ10, KCNJ11, KCNJ3, KCNJ5, KCNK15, KCNK5, KCNN4, KCNS3, KCTD12, KCTD17, KCTD3, KCTD6, KDM4B, KIAA1755, KIF12, KIF13B, KIF16B, KIF21B, KIF2C, KIF5C, KIFC3, KIT, KLF2, KLF4, KLF5, KLF6, KLHDC7B, KLHDC9, KLHL11, KLHL6, KLK10, KLK11, KLK14, KLK5, KLK6, KLK7, KLRB1, KLRG1, KRT14, KRT15, KRT16, KRT17, KRT18, KRT23, KRT5, KRT6B, KRT7, KRT81, KRT86, KSR1, KTN1, KYNU, LAD1, LAG3, LAGE3, LAIR1, LAIR2, LAMA3, LAMB3, LAMP3, LAP3, LAPTM5, LAT2, LAX1, LBH, LBP, LBR, LCAT, LCK, LCN2, LCP1, LCP2, LDHB, LDLRAD3, LDLRAD4, LENG8, LEP, LGALS2, LGALS3, LGALS3BP, LGALS9, LGI2, LGMN, LGR6, LHFPL2, LHFPL6, LIF, LILRA4, LILRA5, LILRB1, LILRB2, LILRB3, LILRB4, LILRB5, LIMD2, LIMK1, LIMS2, LIN7A, LIPE, LIPH, LIX1L, LMBRD2, LMNB2, LMO2, LMO4, LMX1B, LNX2, LONRF2, LOXL4, LPAR5, LPIN1, LPL, LPXN, LRATD2, LRBA, LRIG1, LRIG3, LRP2, LRRC25, LRRC46, LRRC8C, LRRK1, LRRN4CL, LSM7, LSP1, LST1, LTA, LTB, LTBP2, LTBP4, LTF, LY6D, LY6E, LY75, LY86, LY9, LY96, LYAR, LYL1, LYN, LYPD6, LYPD6B, LYSMD2, LYZ, LZTFL1, MACIR, MACROH2A2, MAF, MAFB, MAGED2, MAGI2, MAGI3, MAL, MAML2, MAN2B1, MAOB, MAP2K3, MAP3K14, MAP3K6, MAP3K8, MAP4K1, MAP7, MAP7D1, MAP7D3, MAPK11, MAPRE2, MAPT, MARCKS, MARCO, MARVELD2, MAST4, MATK, MATN2, MATN3, MB, MBNL1, MBNL3, MBOAT2, MBP, MCCC2, MCM5, MCOLN2, MCTP1, MCUB, MDFIC, MDK, MED13L, MEDAG, MEGF6, MEGF9, MEI1, MELK, MEOX1, MEOX2, MERTK, MET, METRNL, MFAP2, MFAP4, MFGE8, MFHAS1, MFNG, MFSD2A, MGAT1, MGAT3, MIA, MICAL1, MICALL1, MID1, MIGA1, MIIP, MILR1, MINDY1, MISP, MLKL, MLPH, MMD, MMP1, MMP12, MMP19, MMP2, MMP3, MMP7, MMP9, MMRN1, MMRN2, MNDA, MOAP1, MOB3B, MOV10, MOXD1, MPEG1, MPP1, MPP7, MPV17L, MRAS, MRC1, MRC2, MRGPRF, MRPS30, MRTFB, MS4A1, MS4A4A, MS4A6A, MSC, MSI2, MSL3, MSLN, MSMB, MSN, MSR1, MSX2, MT1E, MT1M, MT1X, MT2A, MTHFD1L, MUC1, MUCL1, MVD, MX1, MX2, MYB, MYBL2, MYC, MYCL, MYD88, MYO1F, MYO1G, MYO5C, MYO6, MYO7A, MYO9B, MZB1, NABP1, NAGK, NASP, NAT1, NCCRP1, NCF1, NCF2, NCF4, NCK2, NCKAP1L, NCOA7, NCR3, NDN, NDRG2, NEBL, NECAP2, NEDD4L, NEURL1, NEURL3, NFAM1, NFATC1, NFATC2, NFE2L3, NFIB, NFIL3, NFKB2, NFKBIA, NFKBIB, NFKBID, NFKBIE, NGFR, NHERF1, NIBAN3, NINJ2, NKAIN1, NKG7, NLRC3, NLRC4, NLRC5, NLRP1, NLRP3, NMB, NME5, NMI, NMT2, NNMT, NOD2, NOS3, NOTCH1, NOVA1, NPC2, NPL, NPM3, NPNT, NPR1, NPY1R, NR1H3, NR2F1, NR4A1, NR4A3, NRCAM, NRGN, NRIP1, NRIP3, NRN1, NRROS, NT5DC2, NT5E, NUCB2, NUDT1, NUDT12, NUDT8, NUGGC, NXN, NXPH3, OAF, OAS1, OAS2, OAS3, OASL, OBP2B, OCLN, ODC1, OGFR, OLFM2, OLFM4, OLR1, OPTN, ORAI1, ORM2, OSBPL3, OSCAR, OSM, OSR1, OTULINL, OXER1, P2RX1, P2RX5, P2RX7, P2RY10, P2RY13, P2RY14, P2RY6, P2RY8, P4HA1, P4HTM, PADI2, PAG1, PALD1, PALMD, PANK3, PAPLN, PAQR8, PARD6B, PARM1, PARP10, PARP12, PARP14, PARP15, PARP9, PARVG, PATL2, PAWR, PAX5, PAXX, PBX1, PBX4, PCDH1, PCED1B, PCOLCE, PCOLCE2, PCYOX1, PDCD1, PDCD1LG2, PDE3B, PDE4B, PDE6G, PDE7A, PDE9A, PDGFRA, PDK4, PDLIM4, PDLIM5, PDLIM7, PDPN, PDZK1IP1, PECAM1, PELI1, PER1, PFKP, PFN1, PGR, PHF19, PHGDH, PHGR1, PHKA1, PHYHD1, PI16, PI3, PIEZO1, PIGR, PIK3AP1, PIK3CD, PIK3CG, PIK3IP1, PIK3R5, PIK3R6, PILRA, PIM1, PIM2, PIP, PIP4K2A, PITPNM1, PITX1, PKDCC, PKIB, PKP1, PLA1A, PLA2G12A, PLA2G2A, PLA2G2D, PLA2G4A, PLA2G7, PLAAT1, PLAAT4, PLAC8, PLAC9, PLAGL1, PLAT, PLAUR, PLBD1, PLCB2, PLCG1, PLCG2, PLCL2, PLD3, PLD4, PLEK, PLEKHA2, PLEKHA4, PLEKHF1, PLEKHF2, PLEKHG1, PLEKHM2, PLEKHO1, PLEKHO2, PLIN1, PLIN2, PLIN4, PLK3, PLPP3, PLPPR3, PLS1, PLSCR1, PLTP, PLVAP, PLXNC1, PML, PNKD, PNOC, PNPLA4, PNRC1, PODN, POLD1, POU2AF1, POU2F2, PPARD, PPARG, PPM1F, PPM1K, PPM1M, PPP1R12C, PPP1R14A, PPP1R14B, PPP1R14C, PPP1R15A, PPP1R16B, PPP1R18, PPP1R1A, PPP1R3C, PRAM1, PRAME, PRDM1, PRELP, PRF1, PRKAA2, PRKAR1B, PRKCB, PRKCH, PRKCQ, PRKD2, PRKD3, PRKX, PRLR, PRNP, PROM1, PROS1, PRR15, PRR15L, PRR33, PRR36, PRRT3, PRRX1, PRRX2, PRSS12, PRSS23, PSAP, PSAT1, PSD3, PSMB10, PSMB8, PSMB9, PSME1, PSME2, PSTPIP1, PTAFR, PTGDS, PTGER4, PTGFR, PTGIS, PTK2B, PTK6, PTK7, PTN, PTP4A2, PTPN22, PTPN6, PTPN7, PTPRC, PTPRT, PTTG1, PTX3, PVALB, PXDC1, PYCARD, PYDC1, PYHIN1, QDPR, QPRT, RAB11FIP1, RAB20, RAB24, RAB27A, RAB27B, RAB29, RAB30, RAB32, RAB33A, RAB3IL1, RAB42, RAB7B, RAB8B, RABEP1, RAC2, RAD50, RALGPS2, RAMP3, RAP2B, RAPGEF1, RARB, RARRES1, RARRES2, RASA3, RASAL3, RASD1, RASD2, RASEF, RASGEF1B, RASGRP2, RASGRP3, RASIP1, RASL12, RASSF2, RASSF4, RASSF5, RBM24, RBM38, RBM47, RBMS1, RBP1, RBP4, RBP5, RCAN1, RCN3, RCSD1, RDH10, REC8, REEP1, REEP5, REEP6, RELB, RELL1, RELT, REM1, RENBP, REPS2, RERG, RESF1, RET, RETREG1, REX1BD, RFTN1, RGCC, RGL1, RGMA, RGS1, RGS10, RGS16, RGS18, RGS19, RGS2, RGS22, RHBDF2, RHEX, RHOBTB3, RHOG, RHOU, RHOV, RIGI, RILP, RIMS4, RIN3, RIPK4, RIPOR2, RMND1, RNASE1, RNASE6, RND3, RNF122, RNF141, RNF145, RNF166, RNF19B, ROBO1, RPL39L, RPS19, RPS6KA3, RPS6KA4, RRAD, RRAS, RRM2B, RSAD2, RSPO3, RSU1, RTN2, RTN4RL1, RTP4, RUBCNL, RUFY4, RUNDC1, RUNX3, S100A11, S100A2, S100A4, S100A6, S100A7, S100A8, S100A9, S100B, S1PR1, S1PR2, S1PR4, SAA1, SAA2, SAA2-SAA4, SALL2, SAMD15, SAMD3, SAMD9, SAMD9L, SAMHD1, SAMSN1, SART1, SASH3, SAT1, SBF1, SBNO2, SCAMP1, SCARA3, SCARA5, SCARF1, SCD, SCGB1D2, SCIMP, SCML4, SCNN1A, SCPEP1, SCUBE2, SDC3, SDR16C5, SDS, SEC14L2, SECTM1, SEL1L3, SELE, SELL, SELP, SELPLG, SEMA3B, SEMA3C, SEMA4A, SEMA4D, SEMA7A, SERPINA1, SERPINA11, SERPINA5, SERPINA6, SERPINB5, SERPINB9, SERPINE1, SERPINE2, SERPINF1, SERPINF2, SERPING1, SERPINH1, SERPINI1, SEZ6L, SEZ6L2, SFMBT2, SFRP1, SFRP2, SFRP4, SGCE, SGK1, SH2B2, SH2B3, SH2D1A, SH2D2A, SH2D3C, SH3BGRL3, SH3BP1, SH3BP5, SH3KBP1, SH3RF1, SH3TC1, SHFL, SHKBP1, SHROOM3, SIAH2, SIGLEC1, SIGLEC10, SIGLEC14, SIGLEC7, SIGLEC8, SIGLEC9, SIPA1, SIRPA, SIRPB2, SIRPG, SIT1, SLA, SLA2, SLAMF1, SLAMF6, SLAMF7, SLAMF8, SLC10A3, SLC12A2, SLC15A2, SLC15A3, SLC16A1, SLC16A6, SLC17A9, SLC18B1, SLC19A2, SLC19A3, SLC1A1, SLC1A2, SLC1A3, SLC1A4, SLC22A3, SLC22A5, SLC25A28, SLC25A37, SLC27A2, SLC2A10, SLC2A3, SLC2A5, SLC2A6, SLC30A8, SLC34A2, SLC38A1, SLC38A5, SLC39A6, SLC39A9, SLC43A2, SLC43A3, SLC44A4, SLC46A1, SLC5A6, SLC66A2, SLC6A14, SLC7A2, SLC7A5, SLC7A7, SLC7A8, SLC9A6, SLC9A9, SLCO2A1, SLCO2B1, SLCO4A1, SLFN11, SLFN12L, SLFN13, SLFN5, SLITRK6, SLPI, SLX9, SMAP2, SMCO4, SMIM14, SMIM22, SMO, SMOC2, SNAI1, SNAI3, SNCG, SNX20, SNX8, SOAT1, SOCS1, SOCS3, SOD2, SOD3, SORD, SOWAHD, SOX17, SOX18, SP100, SP110, SP140, SP140L, SP6, SPARCL1, SPATS2L, SPDEF, SPHK1, SPI1, SPIB, SPINK4, SPN, SPNS2, SPOCK2, SPON2, SPOPL, SPP1, SPR, SPRY1, SPSB1, SPTSSB, SRARP, SREBF1, SRF, SRGN, SRM, SRPX, ST3GAL2, ST6GAL1, ST6GALNAC2, ST8SIA4, ST8SIA6, STAB1, STAC2, STAC3, STAMBPL1, STAP1, STARD10, STARD8, STAT1, STAT2, STAT4, STAT5A, STC1, STC2, STING1, STK10, STK17A, STK17B, STK32B, STRA6, STX11, SUCO, SUN2, SUSD2, SYBU, SYDE2, SYK, SYNM, SYNPO, SYNPO2L, SYT1, SYT11, SYT13, SYT17, SYT7, SYT8, SYT9, SYTL2, SYTL3, SYTL4, SYTL5, TACC3, TACR1, TAF1C, TAF4B, TAGAP, TAMALIN, TANC2, TAP1, TAP2, TAPBP, TAPBPL, TASL, TBC1D1, TBC1D10C, TBC1D2B, TBC1D9, TBX21, TBX3, TBXAS1, TCEA3, TCEAL1, TCEAL3, TCEAL4, TCF3, TCF7, TCF7L1, TCIRG1, TCL1A, TCN2, TCTN1, TEAD2, TES, TESC, TESPA1, TF, TFAP2A, TFEB, TFEC, TFF1, TFF3, TFPI, TFPI2, TGFB1, TGFBR2, TGM2, THBS4, THEMIS, THEMIS2, THPO, THSD4, TIE1, TIFAB, TIGIT, TIMD4, TINAGL1, TIPE2, TLE4, TLR1, TLR10, TLR2, TLR4, TLR6, TLR7, TLR8, TMBIM6, TMC4, TMC5, TMC6, TMC8, TMCC3, TMED7, TMEM100, TMEM101, TMEM119, TMEM131L, TMEM140, TMEM144, TMEM145, TMEM150B, TMEM156, TMEM176A, TMEM176B, TMEM181, TMEM204, TMEM25, TMEM26, TMEM273, TMEM37, TMEM45B, TMEM51, TMEM63C, TMEM71, TMEM88, TMIGD2, TMPRSS3, TMPRSS6, TMSB10, TMSB4X, TMT1A, TNC, TNF, TNFAIP2, TNFAIP3, TNFAIP8, TNFRSF12A, TNFRSF13B, TNFRSF13C, TNFRSF14, TNFRSF17, TNFRSF18, TNFRSF1B, TNFRSF21, TNFRSF25, TNFRSF4, TNFRSF8, TNFRSF9, TNFSF12, TNFSF13B, TNFSF14, TNFSF8, TNIP1, TNN, TNNI2, TNXB, TOM1L1, TOR4A, TOX, TOX2, TOX3, TPD52, TPRG1, TPSAB1, TPSB2, TPST1, TRABD, TRADD, TRAF1, TRAF3IP3, TRANK1, TRARG1, TRAT1, TREM2, TRH, TRIB2, TRIM21, TRIM22, TRIM29, TRIM47, TRIM69, TRIP10, TRIQK, TROAP, TRPM2, TRPS1, TRPV2, TSC22D4, TSHZ2, TSPAN1, TSPAN11, TSPAN13, TSPAN2, TSPAN32, TSPAN33, TSPAN4, TSPAN7, TSPO, TTC36, TTC39A, TTC6, TTC7A, TTC8, TTLL4, TTYH3, TUBA4A, TUBB2B, TUBB6, TWF2, TWIST1, TWIST2, TXNDC16, TXNIP, TYK2, TYMP, TYROBP, U2AF1L4, UBA7, UBASH3A, UBASH3B, UBD, UBE2C, UBE2E2, UBE2E3, UBE2L6, UBXN10, UCHL1, UCP2, UGCG, UGDH, UGT2B11, UGT8, UNC119B, UNC13D, UPP1, USB1, USP18, VAMP1, VAMP5, VANGL2, VASH1, VASN, VAV1, VAV3, VCAM1, VGLL1, VIM, VMO1, VNN1, VNN2, VOPP1, VPREB3, VSIG4, VSIR, VSNL1, VTCN1, VWA2, VWF, WARS1, WAS, WDFY4, WDR86, WFS1, WIPF1, WNT10A, WNT2, WNT3, WNT6, WWP1, WWTR1, XAF1, XCL1, XCL2, XCR1, XIRP1, YBX1, YBX3, YIPF6, ZAP70, ZBED2, ZBED6, ZBP1, ZBTB18, ZBTB41, ZBTB42, ZC3H12A, ZC3H12D, ZDHHC18, ZEB2, ZFP36, ZFP36L1, ZFP36L2, ZG16B, ZMYND10, ZMYND15, ZNF24, ZNF276, ZNF281, ZNF521, ZNF552, ZNF587, ZNF683, ZNF703, ZNF831, ZNF844, ZNF92, ZYX

Column: 12282_2022_1344_MOESM5_ESM.doc-0-gene
Caption: Supplementary file5 Prognostic correlation coefficient calculated using the multivariable Cox regression analysis (DOC 29 KB)
Genes (6): BIRC3, GBP2, JCHAIN, KLHDC7B, KLRB1, RAC2
